Paper: PMC7388008
Source: Rummagene, which extracts columns of genes from supplementary tables. Genes are given as human symbols even where the study used another organism, and not in the table's order.

Column: v1.xml-Table_1-Gene_Symbol
Genes (23): EGR1, SERPINB2, APOLD1, NR4A2, DUSP2, TNFSF18, FOS, JUNB, ATF3, MMP12, FOSB, EGR4, ARC, SERPINE1, NR4A1, INHBA, IL33, DUSP5, CCN1, INA, NR4A3, CSRP3, IL1A

Column: v1.xml-Table_2-Gene_Symbol
Genes (18): GPAM, GRIA1, GBP4, FAM13C, LRIG3, CALB2, ARHGAP20, APLNR, CAVIN2, NPNT, RUNDC3B, MAMSTR, CARD6, PIEZO2, CEP295NL, FOXL2, ARHGAP25, TNS3

Column: v1.xml-Table_4-Unnamed_0
Genes (118): PDP1, UFM1, HK2, EVC2, CA8, HS3ST5, ZNF22, F2RL2, CLDND1, NR5A2, TMEM64, ELL2, CCNYL1, IFT122, SLC12A2, AGO2, TMEM204, CLIC5, CLDN1, TMEM88, PITPNC1, RGL1, DPH3, NPNT, SRF, RPF2, TENT4A, ARG2, ZRANB3, PGM5, MID1IP1, PDE8A, SLC39A8, IL33, ABCD4, DCP1B, PPP4R4, STK17A, BAMBI, TIAM1, PDE4B, SDC4, TNFRSF12A, PDGFC, ITGAV, TGIF1, ZNF827, OXSM, TRIM68, EIF4A1, SEMA6D, SLC20A2, KBTBD4, GPAM, APLNR, MMP1, MYO18A, IL18, RPIA, GAL, BCL6, BTG1, POLR1E, AMIGO2, H2AZ1, BTG3, BMP2, METRNL, MICAL2, SLC2A1, OLR1, PIK3CA, LDHA, MPPED2, RBBP8, NRG1, HSPA2, RWDD3, CD44, CYYR1, ARHGAP19, SPHK1, DACT1, TPM4, LHFPL2, PNMA1, BZW2, WIPF3, TRPC4, SLITRK2, CD14, STK38L, DNAJA1, ZMYM3, PTHLH, TNS3, AGFG2, RHOBTB1, HEXIM1, EMCN, AGTR1, THBS1, CDKN1A, MT2A, FOSL1, GCNT4, STAMBP, RASA2, RAI14, MARCKSL1, SPP1, PLAUR, CPEB2, SERPINB2, SRD5A1, SERPINE1, INHBA, CCNG2
